Paper: PMC6500157 (part 1 of 2)
Source: Rummagene, which extracts columns of genes from supplementary tables. Genes are given as human symbols even where the study used another organism, and not in the table's order.

Column: pnas.1902649116.sd03.xlsx-Sheet1-Ensembl_name
Genes (2180): AAAS, AAGAB, AAMP, AAR2, AARS1, AASDHPPT, ABCB1, ABCD4, ABCF2, ABCF3, ABHD13, ABHD3, ABHD6, ABI1, ABI3, ABITRAM, ABLIM1, ABRAXAS2, ABT1, ACAA1, ACAA2, ACAD11, ACADM, ACADVL, ACAP1, ACAT1, ACLY, ACO2, ACOT7, ACOX3, ACP2, ACSL3, ACSL5, ACTA2, ACTL6A, ACTN1, ACTR10, ACTR1A, ACTR1B, ACTR2, ACTR3, ACTR6, ACTR8, ADAM10, ADAM19, ADAM8, ADAR, ADAT1, ADD3, ADGRE5, ADGRG5, ADH5, ADIPOR1, ADK, ADORA2A, ADPGK, ADPRS, ADRB2, ADSL, AEN, AFF4, AGA, AGK, AGPAT2, AGTPBP1, AGTRAP, AHNAK, AIM2, AIP, AK4, AK6, AKAP13, AKAP17A, AKAP8L, AKIRIN1, AKR1A1, AKR1B1, AKTIP, ALAS1, ALDH18A1, ALDH9A1, ALDOC, ALG12, ALG2, ALG3, ALG5, ALG6, ALG8, ALKBH3, ALKBH5, ALOX5AP, AMZ2, ANAPC13, ANAPC4, ANAPC5, ANAPC7, ANKFY1, ANKRA2, ANKRD13C, ANKRD17, ANKRD27, ANKRD54, ANKZF1, ANXA1, ANXA11, ANXA2, ANXA4, ANXA5, ANXA6, ANXA7, AOAH, AP1S2, AP2M1, AP3B1, AP3M1, AP3M2, AP3S1, AP4B1, AP5M1, APBB1, APEX1, API5, APLP2, APMAP, APOL3, APTX, AQP3, AQR, ARAF, ARAP2, ARF4, ARFGAP2, ARFGAP3, ARFGEF2, ARFIP1, ARHGAP15, ARHGAP25, ARHGAP30, ARHGEF3, ARID4A, ARID4B, ARID5A, ARID5B, ARL1, ARL2BP, ARL5A, ARL6IP5, ARL6IP6, ARL8B, ARMC1, ARMC8, ARMCX3, ARPC5, ARRDC3, ARSA, ARV1, ASAH1, ASB1, ASB6, ASCC2, ASF1A, ASH1L, ASH2L, ASNS, ASNSD1, ASTE1, ATAD1, ATF4, ATF7IP, ATG101, ATG16L1, ATG16L2, ATG3, ATG4A, ATG4B, ATG5, ATG9A, ATIC, ATP1A1, ATP1B3, ATP2B1, ATP2B4, ATP5F1A, ATP5F1C, ATP5PB, ATP6AP1, ATP6AP2, ATP6V0B, ATP6V0D1, ATP6V0E1, ATP6V1B2, ATP6V1C1, ATP6V1D, ATP6V1E1, ATP6V1H, ATPAF2, ATRN, ATRX, ATXN10, ATXN7L3B, AVL9, AZIN1, B3GALT2, B4GALT3, B4GALT4, BABAM2, BATF, BAZ1A, BAZ1B, BBX, BCAP31, BCAS2, BCKDK, BCL2A1, BCL6, BCLAF1, BCS1L, BECN1, BEX4, BFAR, BHLHE40, BID, BIN1, BIN2, BIRC2, BIRC3, BLCAP, BLM, BLMH, BLTP3B, BLVRA, BLZF1, BMAL1, BNIP2, BNIP3L, BPGM, BRAP, BRIX1, BRMS1, BRWD1, BSCL2, BSDC1, BST2, BTBD10, BTG2, BTG3, BTN2A1, BUB3, BUD23, BYSL, BZW1, BZW2, C10orf88, C11orf58, C12orf75, C17orf75, C19orf12, C1GALT1C1, C21orf91, C2orf42, C3AR1, C3orf38, C5orf15, C5orf22, C6orf47, C9orf78, CA2, CADM1, CALCOCO1, CALHM2, CALU, CANX, CAPG, CAPN1, CAPN2, CAPZA2, CARS1, CASC3, CASP3, CASP4, CASP7, CAT, CBLB, CBLL1, CBR1, CCAR2, CCDC22, CCDC47, CCDC82, CCDC86, CCDC91, CCDC93, CCL20, CCNC, CCND3, CCNDBP1, CCNG1, CCNH, CCNI, CCNL1, CCNL2, CCR1, CCR2, CCR5, CCR7, CCRL2, CCT2, CCT3, CCT4, CCT5, CCT6A, CCT7, CCT8, CD164, CD2, CD226, CD244, CD247, CD27, CD274, CD40LG, CD44, CD46, CD48, CD5, CD55, CD6, CD68, CD69, CD79B, CD83, CD8B, CD96, CDC123, CDC14A, CDC27, CDC37, CDC37L1, CDC42EP3, CDC42SE1, CDC50A, CDC7, CDC73, CDCA4, CDIPT, CDK16, CDK17, CDK5RAP1, CDK5RAP3, CDK6, CDKN1A, CDKN2AIP, CDS2, CEBPG, CELF2, CENPL, CENPT, CEP57, CEP95, CETN2, CFAP20, CFAP97, CGRRF1, CHCHD3, CHD8, CHD9, CHMP2A, CHMP2B, CHMP5, CHORDC1, CHPF, CHST12, CHTOP, CIAPIN1, CISH, CLDND1, CLEC2D, CLINT1, CLIP1, CLIP4, CLK1, CLK3, CLK4, CLP1, CLPTM1, CMAS, CMPK2, CMTM6, CMTM7, CMTR2, CNBP, CNDP2, CNN2, CNOT11, CNOT8, CNPY3, CNST, CNTRL, COG2, COG4, COG5, COG6, COLQ, COMMD10, COMMD7, COP1, COPA, COPB2, COPG1, COPS3, COPS4, COPS5, COPS6, COPS7A, COPS8, COPZ1, COQ5, COQ9, CORO1C, COTL1, COX7A2L, COXFA4L3, CPD, CPNE3, CPSF3, CRBN, CREB3, CREBL2, CRELD2, CRTAM, CRY1, CRYZ, CSDE1, CSE1L, CSF1, CSNK1G3, CST7, CSTF1, CSTF2, CSTF2T, CTC1, CTCF, CTLA4, CTNNA1, CTPS1, CTR9, CTSA, CTSC, CTSH, CTSO, CTSW, CUEDC2, CUL1, CUL2, CUL4A, CUTC, CWC22, CWC27, CXCR4, CXCR6, CXXC1, CYB5B, CYB5R1, CYBC1, CYC1, CYFIP2, CYLD, CYP20A1, CYRIB, CYTH4, CYTIP, DAP, DAP3, DARS1, DARS2, DAXX, DBNL, DCAF1, DCAF12, DCAF13, DCK, DCP1B, DCPH1, DCPS, DCTD, DCTN2, DDHD1, DDIT4, DDOST, DDX20, DDX24, DDX28, DDX39A, DDX3X, DDX3Y, DDX41, DDX49, DDX56, DDX60, DDX60L, DECR1, DEGS1, DENND1C, DENND2D, DENND4A, DERA, DERL1, DERL2, DGKA, DHCR7, DHPS, DHRS3, DHRS7, DHX15, DHX9, DIDO1, DIPK1A, DLD, DMAC2, DMAP1, DMTF1, DNAAF2, DNAJA1, DNAJA3, DNAJB1, DNAJB12, DNAJB6, DNAJB9, DNAJC3, DNAJC7, DNPEP, DNTTIP1, DNTTIP2, DOCK8, DOK2, DPAGT1, DPF2, DPH2, DPH3, DPH7, DPP4, DRAM2, DRC9, DRG1, DRG2, DTD1, DUSP1, DUSP10, DUSP12, DUSP2, DUSP4, DUSP6, DYNC1H1, DYNC1LI1, DYNC1LI2, DYNLT3, E2F4, E4F1, EBNA1BP2, EBP, ECHDC1, ECHS1, EED, EEF1G, EEFSEC, EFTUD2, EHD4, EI24, EID1, EIF2AK1, EIF2B1, EIF2B2, EIF2B4, EIF2B5, EIF2S1, EIF3A, EIF3D, EIF3I, EIF4A1, EIF4A2, EIF4A3, EIF4E2, EIF4H, EIF5, EIF6, EIPR1, ELAC2, ELF1, ELMO2, ELOA, ELOVL1, ELOVL4, ELP1, ELP2, EMC2, EMC7, EMG1, ENO2, ENOPH1, ENOX2, EOMES, EPM2AIP1, EPRS1, EPSTI1, ERAL1, ERAP1, ERAP2, ERC1, ERCC3, ERGIC3, ERLEC1, ERP29, ERP44, ESD, ETF1, EWSR1, EXOC2, EXOC5, EXOC6, EXOC7, EXOSC10, EXOSC7, EXOSC9, EXT2, EZH1, EZH2, FAAH2, FADD, FAF2, FAM114A2, FAM120AOS, FAM120B, FAM219B, FAM32A, FAM3C, FARS2, FARSA, FARSB, FAS, FASLG, FASTK, FASTKD2, FASTKD4, FBH1, FBXL3, FBXL5, FBXO21, FBXO22, FBXO3, FBXO34, FBXO38, FBXO42, FBXO7, FBXO8, FBXW5, FCMR, FCRL3, FDFT1, FDPS, FERMT3, FEZ1, FGD3, FGFR1OP2, FHIP2A, FIBP, FIG4, FKBP15, FKBP1A, FKBP4, FLOT1, FLOT2, FN3KRP, FNDC3A, FRMD4B, FTSJ1, FTSJ3, FUBP3, FUCA1, FUCA2, FURIN, FYCO1, FYN, G3BP1, GAB3, GABARAPL1, GABARAPL2, GABPB1, GADD45A, GALC, GALE, GALM, GALNT3, GALNT7, GARS1, GART, GBA2, GBE1, GBP1, GBP2, GBP5, GCH1, GDE1, GDI2, GEMIN4, GET1, GFI1, GFM1, GFM2, GFUS, GHITM, GIMAP2, GIMAP4, GIMAP5, GIMAP6, GIMAP7, GIMAP8, GIT2, GLA, GLE1, GLG1, GLIPR2, GLO1, GLOD4, GLRX, GLT8D1, GLUD1, GLUL, GMPPA, GMPR2, GNA13, GNA15, GNAI3, GNL1, GNL2, GNL3, GNLY, GNPAT, GNPDA1, GNPDA2, GOLGA4, GOLGA7, GOLGB1, GOLPH3, GOLPH3L, GOLT1B, GORAB, GORASP2, GOSR2, GOT1, GOT2, GPAA1, GPAT3, GPATCH2L, GPBP1, GPKOW, GPN3, GPR108, GPR132, GPR137B, GPR171, GPR18, GPR183, GPR65, GPS1, GPX7, GRAMD2B, GRAP2, GRB2, GRHPR, GRN, GRPEL1, GSDMD, GSKIP, GSS, GSTK1, GSTO1, GSTP1, GTF2B, GTF2E2, GTF3A, GTF3C1, GTF3C3, GTF3C5, GTPBP8, GUSB, GYG1, GZMA, GZMB, GZMH, GZMK, H2AZ1, HACD3, HACL1, HADHA, HADHB, HAPLN3, HAT1, HAUS1, HAX1, HBEGF, HBP1, HCCS, HCFC2, HCLS1, HDAC1, HDAC2, HDAC3, HDAC8, HDHD2, HDLBP, HEATR5B, HECTD1, HECTD3, HELB, HEMK1, HENMT1, HERC5, HERC6, HERPUD1, HEXA, HEXB, HGS, HGSNAT, HIBCH, HIF1A, HIGD1A, HK1, HLA-DPA1, HLA-DRA, HLA-DRB1, HM13, HMCES, HMG20A, HMGCL, HMGN4, HNRNPF, HNRNPK, HNRNPM, HNRNPR, HNRNPU, HOPX, HPGD, HPRT1, HPS1, HPS3, HSD17B10, HSD17B11, HSD17B4, HSF2, HSP90AB1, HSP90B1, HSPA13, HSPA14, HSPA5, HSPA9, HSPD1, HTATIP2, HTATSF1, HUWE1, IARS2, IBTK, ICAM1, ICOS, ID2, IDH1, IDH3B, IDH3G, IDI1, IFI16, IFI27, IFI30, IFI35, IFI44, IFI44L, IFI6, IFIH1, IFIT1, IFIT2, IFIT3, IFIT5, IFNG, IFNGR1, IFT46, IFT52, IFT57, IGBP1, IGFLR1, IK, IKZF3, IL10RA, IL15RA, IL16, IL18RAP, IL21R, IL23A, IL23R, IL27RA, IL2RA, IL2RB, IL7R, ILF2, ILK, IMMT, IMP3, IMP4, IMPA1, IMPDH2, ING3, INPP5D, INPP5K, INSIG1, INSIG2, INTS10, INTS11, INTS12, INTS13, INTS14, INTS4, INTS6L, IP6K2, IPO5, IQGAP1, IQGAP2, IRAG2, IRAK2, IRF2, IRF4, IRF7, IRF8, ISG15, ISOC1, ITFG1, ITFG2, ITGA4, ITGA5, ITGB1, ITGB1BP1, ITGB2, ITGB7, ITK, ITM2A, ITM2B, ITM2C, ITPR2, ITPRIPL1, ITSN2, IVNS1ABP, IWS1, JAGN1, JAK1, JAKMIP1, JAML, JKAMP, JMJD1C, JTB, KANSL2, KANSL3, KARS1, KAT6A, KAT7, KATNA1, KBTBD2, KBTBD4, KCNA3, KCNK6, KDM3A, KDM5A, KDM5B, KDM7A, KEAP1, KIAA0040, KIAA0319L, KIDINS220, KIF13B, KIF22, KIF3B, KIF5B, KIFAP3, KIFBP, KLF10, KLHDC2, KLHDC3, KLHL12, KLHL20, KLRB1, KLRG1, KLRK1, KMT5B, KPNA2, KRCC1, L3MBTL2, LAMP3, LAP3, LAPTM4A, LAPTM5, LAS1L, LAT, LBR, LCK, LCMT1, LDHB, LDLRAP1, LEO1, LGALS1, LGALS3, LGALS3BP, LGALS8, LIG3, LIPA, LITAF, LMAN1, LMAN2L, LMBR1, LMBRD1, LMNA, LPAR6, LPCAT3, LPXN, LRBA, LRIF1, LRRC14, LRRC40, LRRC41, LRRC8D, LSM14A, LSP1, LTA, LTA4H, LTAP1, LTB, LTN1, LTV1, LUZP1, LYAR, LYPLA1, LYPLA2, LYRM1, LYSMD2, LYST, MAD1L1, MADD, MAEA, MAF1, MAGED2, MAIP1, MAP1LC3B, MAP1S, MAP2K3, MAP2K4, MAP3K7, MAP3K8, MAP4, MAPK14, MAPKAP1, MAPKAPK3, MAPKAPK5, MAPRE1, MAPRE2, MARCHF5, MARCHF7, MARK3, MARS1, MAT2A, MAT2B, MATR3, MBIP, MBP, MBTPS1, MCCC2, MCM3, MCM3AP, MCM5, MCM6, MCM7, MCM9, MCOLN2, MCRS1, MCUB, MDH1, MDH2, ME2, MEAF6, MED1, MED16, MED20, MED21, MED8, MEI1, METAP1, METTL13, METTL17, METTL18, METTL3, METTL9, MFAP1, MFF, MFN2, MFNG, MFSD1, MGAT1, MGAT2, MIA3, MICU1, MICU2, MIF4GD, MIOS, MIS12, MIS18A, MKRN1, MKRN2, MLEC, MLF2, MLH1, MLKL, MLX, MMADHC, MMD, MMGT1, MMS19, MMUT, MOAP1, MOCS2, MORC3, MORF4L2, MOSPD1, MOV10, MPDU1, MRFAP1, MRFAP1L1, MRM2, MRM3, MRPL15, MRPL3, MRPL35, MRPL37, MRPL42, MRPL49, MRPL50, MRPS10, MRPS18B, MRPS2, MRPS23, MRPS30, MRPS35, MRPS9, MRRF, MRS2, MSH2, MSL3, MSMO1, MSN, MSRB1, MTCH2, MTERF1, MTF2, MTHFD1, MTHFD2, MTMR14, MTMR2, MTMR6, MTRR, MTSS1, MTX2, MUL1, MX1, MX2, MYC, MYD88, MYG1, MYNN, MYO1F, N4BP2L1, N4BP2L2, NAA50, NADSYN1, NAE1, NAGA, NAMPT, NANS, NAP1L4, NARS1, NASP, NAT10, NAT9, NAXE, NBN, NBR1, NCALD, NCAPH2, NCBP2, NCK1, NCKAP1L, NCOR1, NCSTN, NDEL1, NDFIP2, NDUFA10, NDUFA9, NDUFAF1, NECAP1, NECAP2, NEDD1, NEK1, NELFCD, NELFE, NELL2, NEMF, NEU1, NFATC3, NFE2L2, NFKBIA, NFKBIE, NFYB, NGDN, NGLY1, NGRN, NHERF1, NIBAN1, NINJ1, NINJ2, NIPA2, NIT2, NKIRAS2, NKTR, NME7, NMRK1, NOAZFP, NOB1, NOL10, NOL11, NOL8, NOLC1, NOP2, NOP56, NOP58, NPAT, NPRL2, NQO2, NR1H2, NR3C1, NR4A2, NRBF2, NRBP1, NRDC, NSD1, NSDHL, NSFL1C, NSL1, NSMAF, NSMCE1, NSMCE2, NSMCE3, NT5DC1, NTAN1, NUB1, NUCLEOLIN, NUDC, NUDCD1, NUDT16L1, NUP107, NUP133, NUP160, NUP54, NUP85, NUP88, NUP93, NXF1, NXT1, OARD1, OAS1, OAS2, OAS3, OASL, OAT, OAZ2, OBI1, OCIAD1, ODC1, ODF2, ODR4, OFD1, OGA, OLA1, ORC3, ORC5, ORMDL1, OS9, OSBPL3, OSBPL9, OSER1, OSM, OSTC, OSTF1, OSTM1, OTULINL, OXA1L, OXCT1, OXNAD1, P2RX5, P2RY10, P2RY14, P4HA1, P4HB, PAAF1, PACC1, PAF1, PAIP2, PAK1IP1, PAM, PAPSS1, PARL, PARP1, PARP10, PARP14, PARP2, PARP4, PARP9, PBDC1, PBRM1, PBXIP1, PCID2, PCIF1, PCK2, PCMT1, PCNA, PCNP, PCSK7, PDCD1, PDCD4, PDE3B, PDE4B, PDE6D, PDHA1, PDHB, PDHX, PDIA4, PDIA6, PDK3, PDZD11, PEF1, PELI1, PEPD, PEX11B, PEX2, PEX3, PFKFB3, PFKL, PFKP, PGAM1, PGD, PGK1, PGM1, PGM2, PGM3, PGRMC1, PHB1, PHB2, PHF1, PHF20L1, PHF3, PHIP, PHLDA1, PHTF1, PHYKPL, PI4KB, PIAS1, PIAS3, PIBF1, PIGB, PIGC, PIGH, PIGK, PIGT, PIGU, PIGV, PIH1D1, PIK3AP1, PIK3IP1, PIK3R1, PIK3R4, PIK3R5, PIM1, PIM2, PIP4K2C, PIP4P1, PITHD1, PITPNB, PITRM1, PJA1, PLAA, PLAAT4, PLAUR, PLD3, PLEK, PLEKHF1, PLEKHF2, PLIN2, PLK3, PLPBP, PLPP2, PLRG1, PLSCR1, PMAIP1, PMPCA, PMPCB, PNISR, PNMA1, PNO1, PNP, PNPLA8, PNRC2, POGK, POGLUT1, POLD2, POLDIP2, POLDIP3, POLE3, POLR1B, POLR2B, POLR2D, POLR2G, POLR3C, POMGNT1, POMT1, POR, PPA1, PPCS, PPIF, PPIL1, PPIL4, PPM1D, PPM1G, PPME1, PPP1CC, PPP1R15A, PPP1R7, PPP2R1A, PPP2R5A, PPP2R5D, PPP3CC, PPP6C, PPRC1, PPT1, PRCP, PRDX3, PRDX6, PREB, PREP, PRF1, PRKACB, PRKAR1A, PRKCQ, PRKDC, PRKRA, PRMT5, PRMT7, PRNP, PRORP, PROSER1, PRPF3, PRPF31, PRPF4, PRPF40A, PRPSAP2, PRRC1, PSAP, PSAT1, PSEN1, PSEN2, PSMA4, PSMA6, PSMB1, PSMB5, PSMB7, PSMB8, PSMC2, PSMC3, PSMC5, PSMD1, PSMD10, PSMD11, PSMD13, PSMD14, PSMD2, PSMD4, PSMD5, PSMD6, PSMD7, PSMD8, PSME3, PSMG1, PSPC1, PTCD3, PTGER2, PTGER4, PTGES3, PTP4A1, PTPN22, PTPN4, PTPN6, PTPN7, PTPN9, PTTG1IP, PUDP, PWP1, PWP2, PXK, QARS1, QDPR, QRICH1, R3HCC1, R3HCC1L, RAB10, RAB1A, RAB24, RAB29, RAB33A, RAB5A, RAB6A, RAB7A, RAB9A, RABGGTA, RAD50, RAE1, RAF1, RALB, RALGAPA2, RANGAP1, RARG, RARS1, RASSF1, RASSF7, RB1CC1, RBBP7, RBCK1, RBL2, RBM10, RBM18, RBM22, RBM25, RBM3, RBM5, RBPJ, RCAN2, RCN2, RECQL, REEP5, REPS1, RESF1, REST, RFC4, RFX3, RFX5, RGS1, RGS14, RGS16, RGS2, RHBDD1, RHBDD2, RHEB, RHNO1, RHOG, RHOT1, RIC8A, RIGI, RILPL2, RIMOC1, RINT1, RIOK1, RIOX2, RIPK2, RIT1, RITA1, RLF, RMDN3, RMP64, RNASEH2B, RNF10, RNF114, RNF13, RNF138, RNF139, RNF185, RNF19A, RNF20, RNF25, RNF34, RNF40, RNF41, RNF6, RNFT1, RNH1, RORA, RPA1, RPA2, RPL4, RPN1, RPN2, RPS4Y1, RPS6KA1, RPS6KA5, RPUSD4, RRAGA, RRAS2, RRM1, RRP36, RRP9, RSAD1, RSAD2, RSL1D1, RSRP1, RSU1, RTCB, RTF2, RTN3, RTP4, RTRAF, RUVBL1, S1PR1, S1PR4, S1PR5, SAAL1, SACM1L, SAE1, SAMD3, SAMD9, SAMD9L, SAMM50, SAMSN1, SARAF, SARS1, SART3, SAT1, SATB1, SAYSD1, SBDS, SC5D, SCAF4, SCAMP2, SCAP, SCAPER, SCCPDH, SCFD1, SCOC, SCRN1, SCRN2, SCYL1, SCYL2, SDAD1, SDCBP, SDHA, SEC11A, SEC13, SEC23B, SEC23IP, SEC24C, SEC24D, SEC31A, SEC61A1, SECISBP2L, SEH1L, SELENOF, SELENOS, SELENOT, SELL, SELPLG, SEPHS1, SEPHS2, SEPTIN2, SERINC1, SERINC3, SERPINB1, SERPINB6, SERPINB8, SESN1, SETD2, SETD3, SETX, SF3A3, SF3B1, SGF29, SGK1, SGSM3, SH2D1A, SH2D3C, SH3BGRL, SH3KBP1, SHMT2, SHPRH, SIGMAR1, SIRAL1, SKAP1, SKIC2, SKIC8, SLA, SLA2, SLAMF1, SLAMF7, SLBP, SLC10A3, SLC1A4, SLC1A5, SLC20A1, SLC25A1, SLC25A11, SLC25A17, SLC25A19, SLC25A24, SLC25A3, SLC25A38, SLC25A39, SLC25A4, SLC25A44, SLC25A46, SLC25A6, SLC27A2, SLC2A1, SLC2A3, SLC35A1, SLC35A4, SLC35A5, SLC35B1, SLC35B2, SLC35H1, SLC36A4, SLC37A3, SLC38A1, SLC38A2, SLC38A5, SLC39A1, SLC39A13, SLC39A6, SLC39A7, SLC39A8, SLC39A9, SLC3A2, SLC44A2, SLC4A10, SLC4A1AP, SLC52A2, SLC61A1, SLC66A3, SLC9B2, SLC9D1, SLCO4A1, SMAP2, SMARCAL1, SMARCC1, SMC2, SMC3, SMC4, SMCHD1, SMG5, SMIM15, SMIM30, SMS, SMYD2, SNAP23, SNAP47, SNAPC5, SND1, SNRK, SNRNP40, SNW1, SNX11, SNX17, SNX2, SNX20, SNX3, SNX4, SNX6, SNX9, SOCS2, SOCS3, SORL1, SP100, SP110, SPAG7, SPEN, SPHK1, SPIDR, SPOCK2, SPPL2A, SPRTN, SPRYD3, SQLE, SREK1, SRP54, SRP68, SRP72, SRPRB, SRRT, SRSF3, SRSF4, SSR1, SSR2, ST6GALNAC6, STAM, STAMBP, STARD3NL, STARD7, STAT1, STAT2, STAT3, STAT4, STAT5A, STAT6, STING1, STIP1, STK17A, STK26, STK40, STMN1, STN1, STOM, STOML2, STRAP, STT3B, STX11, STX12, STX17, STX18, SUCLA2, SUCLG1, SUCO, SUGP1, SUMO1, SUPT16H, SUPT20H, SUPT7L, SURF1, SURF4, SYNCRIP, SYNE1, SYNE2, SYNGR2, SYPL1, SYS1, SYTL2, SYTL3, TACC1, TADA1, TAF12, TAF3, TAF7, TAF9B, TAGAP, TAGLN2, TALDO1, TAMM41, TANK, TAPBPL, TARS1, TASP1, TAX1BP1, TAX1BP3, TBC1D23, TBCC, TBCD, TBK1, TBL2, TBPL1, TCF12, TCF25, TCIRG1, TCP1, TCTN3, TDP1, TDP2, TDRD7, TDRKH, TEFM, TENT2, TERF2IP, TET2, TEX30, TFG, TFIP11, TFRC, TGIF1, THAP1, THEMIS, THOC1, THUMPD1, THYN1, TIFA, TIGAR, TIGIT, TIMCC, TIMM17A, TIMM22, TIMMDC1, TIMP1, TINF2, TIPARP, TIPRL, TKT, TM2D2, TM2D3, TM9SF2, TM9SF3, TM9SF4, TMBIM1, TMCO1, TMED10, TMED3, TMED9, TMEM106C, TMEM109, TMEM11, TMEM115, TMEM123, TMEM131L, TMEM140, TMEM161A, TMEM165, TMEM185B, TMEM203, TMEM204, TMEM214, TMEM219, TMEM222, TMEM230, TMEM248, TMEM273, TMEM38B, TMEM39A, TMEM43, TMEM50A, TMEM50B, TMEM59, TMEM60, TMEM63A, TMEM69, TMEM70, TMEM71, TMEM87A, TMEM9, TMEM9B, TMF1, TMX2, TNF, TNFAIP1, TNFAIP3, TNFAIP8, TNFRSF18, TNFRSF1B, TNFRSF9, TNFSF10, TNFSF8, TNIP2, TNKS2, TNPO3, TOMM34, TOR1A, TOR3A, TOX, TP53RK, TPD52L2, TPGS2, TPM4, TPP1, TPR, TPST2, TRAF1, TRAF2, TRAF3IP3, TRAF6, TRAFD1, TRANK1, TRAPPC4, TRAPPC8, TRAT1, TRIAP1, TRIM21, TRIM26, TRIM27, TRIM32, TRIM44, TRMO, TRMT1, TRMT11, TRMT13, TRMT1L, TRMT6, TRNT1, TRPC4AP, TRPV2, TRUB2, TSC22D3, TSEN54, TSG101, TSN, TSPAN3, TSPYL2, TSPYL4, TSR2, TTC14, TTC27, TTC33, TTC38, TTC4, TTI1, TUBA4A, TUBB, TUBB4B, TUBE1, TUFM, TUT7, TXK, TXNDC11, TXNDC9, TXNRD1, TYW1, UAP1, UBA3, UBA5, UBA7, UBAC2, UBAP2L, UBE2D1, UBE2F, UBE2J1, UBE2L3, UBE2L6, UBE2N, UBE3A, UBL4A, UBL7, UBLCP1, UBQLN1, UBQLN2, UCHL5, UCK1, UCP2, UFD1, UFL1, UFSP2, UGDH, UGP2, ULK3, UMPS, UNC119, UNC13D, UNC45A, UNG, UPP1, UPRT, UQCRC1, UQCRC2, UROD, USB1, USO1, USP1, USP10, USP11, USP14, USP16, USP18, USP3, USP39, USP47, USP48, USP5, USP8, USPL1, UTP18, UTP4, UTRN, VAMP3, VAMP4, VAMP7, VAPA, VAPB, VAV1, VBP1, VCP, VDAC1, VDAC3, VEZT, VIM, VMA22, VMP1, VPS11, VPS13B, VPS18, VPS25, VPS26A, VPS35L, VPS37A, VPS39, VPS45, VPS52, VPS72, VSIR, WARS1, WASHC3, WASHC4, WASHC5, WDFY1, WDR1, WDR13, WDR18, WDR44, WDR46, WDR48, WDR54, WDR75, WDR77, WDR89, WIPI2, WRAP73, WWP2, XAF1, XBP1, XKR8, XPNPEP1, XRCC5, XRCC6, XRN1, YARS1, YIPF1, YPEL5, YTHDF2, YTHDF3, YWHAQ, YY1AP1, ZAP70, ZBED2, ZBED5, ZBTB1, ZBTB16, ZBTB17, ZBTB2, ZBTB32, ZBTB38, ZC3H12A, ZC3H13, ZC3H14, ZCCHC17, ZDHHC13, ZDHHC16, ZDHHC4, ZDHHC6, ZFAND1, ZFAND6, ZFR, ZFYVE21, ZFYVE27, ZGPAT, ZMPSTE24, ZMYND11, ZNF143, ZNF146, ZNF184, ZNF200, ZNF22, ZNF24, ZNF267, ZNF274, ZNF281, ZNF292, ZNF317, ZNF32, ZNF407, ZNF420, ZNF44, ZNF574, ZNF622, ZNF638, ZNF644, ZNF671, ZNF76, ZNF79, ZNF800, ZNF830, ZPR1, ZSCAN32, ZUP1, ZW10
